Paper: PMC7003695 (part 2 of 2)
Gene lists read by software from the paper's tables and supplementary files (Rummagene). Names were converted to human gene symbols, whatever the organism studied; row order is not kept.

Column: peerj-08-8357-s005.xlsx-Sheet3-Unnamed_7
Caption: the upregulation and downregulation of these DEGs can be found in Additional file 1: **Table S1**  Results of differential expression analysis  Click here for additional data file
Genes (152): ACSL1, ADM, AREG, ARL4A, ATF3, ATG2A, B3GNT5, BCL2A1, BHLHE40, BTG3, CCL20, CCL3, CCL3L1, CCL3L3, CCNH, CCNL1, CD83, CDKN1A, CLK1, COXFA4L3, CREM, CSRNP1, CXCL16, CXCL2, CXCL3, CXCL8, DBF4, DDIT3, DDIT4, DOCK4, DUSP10, DUSP2, DUSP4, EAF1, EGR3, ELL2, EREG, ERMN, ETV3, FCAR, FOS, FOSB, FOSL2, G0S2, GABARAPL1, GADD45A, GADD45B, GPR183, GPR84, GZF1, H1-2, HAUS3, HBEGF, HCAR3, HIF1A, ID1, IDI1, IER3, IER5, IFNG, IFRD1, IL1B, IL1R2, IRS2, JAG1, JMJD6, JOSD1, JUN, JUND, KBTBD8, MAFF, MAP3K8, MN1, MOAP1, MXD1, NAMPT, NFIL3, NFKBIA, NFKBIE, NINJ1, NLRP3, NR4A2, NR4A3, NRIP3, NXT1, OLR1, OSM, OTUD1, PDE4B, PFKFB3, PHACTR1, PHLDA1, PIGA, PLAUR, PLIN2, PLK2, PLK3, PMAIP1, PPIF, PPP1R15A, PTGS2, PTS, RAB33A, RANBP2, RASGEF1B, RGCC, RGPD1, RGPD2, RGPD3, RGPD4, RGPD5, RGPD6, RGPD8, RGS1, RIPK2, RIT1, SAMSN1, SBDS, SC5D, SCML1, SERPINB2, SGK1, SIK1, SKIL, SLC25A33, SLC25A37, SLC2A14, SLC2A3, SLC7A5, SMAD7, SNX9, STARD4, SYAP1, TAMALIN, TGIF1, THBD, THBS1, TIPARP, TNFAIP3, TP53INP2, TREM1, TRIB1, TUBB2A, VEGFA, WHAMM, YPEL5, ZBTB10, ZBTB21, ZBTB43, ZC3H12A, ZFP36, ZNF331

Column: peerj-08-8357-s005.xlsx-Sheet4-Unnamed_0
Caption: the upregulation and downregulation of these DEGs can be found in Additional file 1: **Table S1**  Results of differential expression analysis  Click here for additional data file
Genes (190): ACADM, ACTL6A, AHSA1, ARFIP1, ASF1A, ATF1, ATG4C, ATP10D, ATP6V1C1, BANF1, BLNK, BRI3BP, BTN3A2, BTN3A3, C14orf119, CALHM2, CARD6, CASP8AP2, CBX1, CCR2, CD1D, CDK2AP2, CETN3, CLEC12A, COA3, COMMD8, COPB2, COQ5, CRYZ, CSF1R, CTBP2, CX3CR1, CYBC1, CYP1B1, CYSLTR1, DCK, DCP1B, DCPH1, DDX60, DEMA1, DENND2D, DNAJC13, DPYD, DTX3L, DUSP6, DUSP7, DYNC1I2, DYNLL1, ECHDC1, EEA1, EMG1, ESYT1, ETNK1, FCRL3, FGL2, FPGT, FUNDC1, GALNT7, GAPT, GASK1B, GBP1, GCA, GIMAP1, GIMAP1-GIMAP5, GIMAP4, GIMAP5, GIMAP6, GIMAP7, GIMAP8, GIN1, GOLPH3L, GPR171, HCK, HDHD2, HIBCH, HIKESHI, HSD17B4, HSPA1A, HSPA1B, ICAM2, IDH1, IFI16, IGSF6, IRF2, KCTD12, KRCC1, LACTB2, LBH, LCLAT1, LRIF1, LRRK2, LRRN3, LYSET, MAD1L1, MARCHF1, MAT2B, MEF2C, MEGF9, METTL18, MINPP1, MITD1, MKKS, MNDA, MPLKIP, MRPL51, MRPS28, MRPS31, MSH2, MSRB1, MTIF3, MYOF, NAGK, NDUFA8, NDUFAF1, NEK7, NIF3L1, NLRC4, NUDCD1, OAS1, OAS2, OMA1, OSBPL11, P2RY13, P2RY14, PARP1, PCMT1, PDHB, PHF6, PPIL1, PRAG1, PRF1, PRKACB, PRKAR1A, PTGER2, PTPN6, PUDP, PVRIG, RAB10, RACGAP1, RB1, RIGI, RIPOR2, RNF20, RPA2, SAMD9, SAMD9L, SAMHD1, SDHAF3, SIRPB2, SKA2, SLC35A1, SLC35A5, SLC35B3, SLC46A2, SLC71A2, SMCO4, SMIM14, SMIM30, ST6GAL1, ST8SIA4, STX7, SUCLA2, TAF4, TBCK, TCL1A, TDRD7, THEMIS, TICAM2, TIMMDC1, TIPE2, TLR5, TLR7, TLR8, TMEM35B, TMEM69, TNFRSF17, TNFSF10, TP53, TRAPPC12, TRIM34, TRIM5, TRIM6-TRIM34, TXNDC9, UGDH, UMAD1, VPS35, XAF1, ZNF146, ZNF260, ZNF559

Column: peerj-08-8357-s005.xlsx-Sheet4-COMMON_DEGs_of_3_MS_stages
Caption: the upregulation and downregulation of these DEGs can be found in Additional file 1: **Table S1**  Results of differential expression analysis  Click here for additional data file
Genes (133): ACSL1, ADM, AREG, ATF3, B3GNT5, BCL2A1, BHLHE40, BTG3, CCL20, CCL3, CCL3L1, CCL3L3, CCNL1, CD83, CDKN1A, CLK1, COXFA4L3, CREM, CSRNP1, CXCL2, CXCL3, CXCL8, DBF4, DDIT3, DDIT4, DOCK4, DUSP10, DUSP2, DUSP4, EAF1, EGR3, ELL2, EREG, ERMN, ETV3, FCAR, FOS, FOSB, FOSL2, G0S2, GABARAPL1, GADD45B, GPR183, GPR84, GZF1, H1-2, HAUS3, HBEGF, HCAR3, HIF1A, IDI1, IER3, IFNG, IFRD1, IL1B, IL1R2, IRS2, JAG1, JMJD6, JOSD1, JUN, KBTBD8, MAFF, MAP3K8, MXD1, NAMPT, NFIL3, NFKBIA, NLRP3, NR4A2, NR4A3, NRIP3, NXT1, OLR1, OSM, PDE4B, PFKFB3, PHACTR1, PHLDA1, PIGA, PLAUR, PLK2, PLK3, PMAIP1, PPIF, PPP1R15A, PTGS2, PTS, RANBP2, RASGEF1B, RGCC, RGPD1, RGPD2, RGPD3, RGPD4, RGPD5, RGPD6, RGPD8, RGS1, RIPK2, RIT1, SAMSN1, SBDS, SC5D, SCML1, SERPINB2, SGK1, SIK1, SKIL, SLC2A14, SLC2A3, SLC7A5, SMAD7, SNX9, STARD4, SYAP1, TAMALIN, THBD, THBS1, TIPARP, TNFAIP3, TP53INP2, TRIB1, TUBB2A, VEGFA, WHAMM, YPEL5, ZBTB10, ZBTB21, ZBTB43, ZC3H12A, ZFP36, ZNF331

Column: peerj-08-8357-s005.xlsx-Sheet5-Shared_up-regulated_DEGs_of_each_two_MS_stages
Caption: the upregulation and downregulation of these DEGs can be found in Additional file 1: **Table S1**  Results of differential expression analysis  Click here for additional data file
Genes (206): ACADM, ACTL6A, AHSA1, ARFIP1, ARHGAP30, ASF1A, ATF1, ATG4C, ATP10D, ATP6V1C1, BANF1, BLNK, BRI3BP, BTN3A2, BTN3A3, C14orf119, CALHM2, CARD6, CASP8AP2, CBX1, CCR2, CD1D, CDK2AP2, CETN3, CLEC12A, COA3, COMMD8, COPB2, COQ5, CRYZ, CSF1R, CTBP2, CX3CR1, CYBC1, CYP1B1, CYSLTR1, DCK, DCP1B, DCPH1, DDX60, DEMA1, DENND2D, DNAJC13, DPYD, DTX3L, DUSP6, DUSP7, DYNC1I2, DYNLL1, ECHDC1, EEA1, EMG1, ESYT1, ETNK1, FCRL3, FGL2, FPGT, FRAT2, FUNDC1, GALNT7, GAPT, GASK1B, GBE1, GBP1, GCA, GIMAP1, GIMAP1-GIMAP5, GIMAP4, GIMAP5, GIMAP6, GIMAP7, GIMAP8, GIN1, GLB1, GOLPH3L, GPR171, HCK, HDHD2, HIBCH, HIKESHI, HSD17B4, HSPA1A, HSPA1B, ICAM2, IDH1, IFI16, IFIT1, IGSF6, IRF2, JAML, JKAMP, KCTD12, KRCC1, LACTB2, LBH, LCLAT1, LRIF1, LRRK2, LRRN3, LYSET, MAD1L1, MARCHF1, MAT2B, MEF2C, MEGF9, METTL18, MINPP1, MITD1, MKKS, MNDA, MPLKIP, MRPL51, MRPS28, MRPS31, MSH2, MSRB1, MTIF3, MYOF, NAGK, NDUFA8, NDUFAF1, NEK7, NIF3L1, NLRC4, NUDCD1, OAS1, OAS2, OMA1, OSBPL11, P2RY13, P2RY14, PARP1, PCMT1, PCYOX1, PDHB, PHF6, PPIL1, PRAG1, PRF1, PRKACB, PRKAR1A, PTGER2, PTPN6, PUDP, PVRIG, RAB10, RACGAP1, RB1, RCBTB2, RIGI, RIPOR2, RMI1, RNF14, RNF20, RPA2, RTN1, SAC3D1, SAMD9, SAMD9L, SAMHD1, SDHAF3, SIRPB2, SKA2, SLC27A3, SLC35A1, SLC35A5, SLC35B3, SLC46A2, SLC71A2, SMCO4, SMIM14, SMIM30, ST6GAL1, ST8SIA4, STX7, SUCLA2, TAF4, TBCK, TCL1A, TDRD7, THEMIS, TICAM2, TIMMDC1, TIPE2, TLR5, TLR7, TLR8, TMEM35B, TMEM69, TMPPE, TNFRSF17, TNFSF10, TP53, TRAPPC12, TRIM34, TRIM5, TRIM6-TRIM34, TXNDC9, UGDH, UMAD1, VPS35, WBP1L, XAF1, ZNF146, ZNF260, ZNF559

Column: peerj-08-8357-s005.xlsx-Sheet5-Unnamed_1
Caption: the upregulation and downregulation of these DEGs can be found in Additional file 1: **Table S1**  Results of differential expression analysis  Click here for additional data file
Genes (216): ACADM, ACTL6A, AHSA1, ARFIP1, ARL11, ASF1A, ATF1, ATG4C, ATP10D, ATP6V1C1, BANF1, BLNK, BRI3BP, BTN3A2, BTN3A3, C14orf119, CALHM2, CARD6, CASP8AP2, CBX1, CCR2, CD1D, CD27, CDK2AP2, CETN3, CHCHD1, CISD1, CLEC12A, COA3, COMMD8, COPB2, COQ5, CRYZ, CSF1R, CTBP2, CX3CR1, CYBC1, CYP1B1, CYSLTR1, DCK, DCP1B, DCPH1, DDX60, DEMA1, DENND2D, DNAJC13, DPYD, DTX3L, DUSP6, DUSP7, DYNC1I2, DYNLL1, EAF2, ECHDC1, EEA1, EMG1, ESYT1, ETNK1, FCRL3, FGL2, FPGT, FUNDC1, GALNT7, GAPT, GASK1B, GBP1, GCA, GIMAP1, GIMAP1-GIMAP5, GIMAP4, GIMAP5, GIMAP6, GIMAP7, GIMAP8, GIN1, GOLPH3L, GPR171, HCK, HDHD2, HIBCH, HIKESHI, HSD17B4, HSPA1A, HSPA1B, ICAM2, IDH1, IFI16, IFI35, IGSF6, IRF2, KCTD12, KRCC1, LACTB2, LBH, LCLAT1, LRIF1, LRRK2, LRRN3, LYSET, MAD1L1, MARCHF1, MAT2B, MEF2C, MEGF9, METTL18, METTL2A, MINPP1, MITD1, MKKS, MNDA, MPEG1, MPLKIP, MRPL18, MRPL51, MRPS18C, MRPS28, MRPS31, MSH2, MSRB1, MTIF3, MX1, MX2, MYOF, NAGK, NDUFA8, NDUFAF1, NDUFB3, NEK7, NIF3L1, NLRC4, NUDCD1, OAS1, OAS2, OMA1, OSBPL11, P2RY13, P2RY14, PARP1, PCMT1, PDHB, PHF6, PLAC8, POT1, PPIL1, PRAG1, PRDX4, PRF1, PRKACB, PRKAR1A, PSMB9, PTGER2, PTPN6, PUDP, PVRIG, RAB10, RACGAP1, RB1, RIGI, RIPOR2, RNASE2, RNF20, RPA2, RPAP3, SAMD9, SAMD9L, SAMHD1, SCOC, SDHAF3, SIRPB2, SKA2, SLC35A1, SLC35A5, SLC35B3, SLC46A2, SLC71A2, SMCO4, SMIM14, SMIM30, SPTSSA, SRBD1, ST6GAL1, ST8SIA4, STAT1, STX7, SUCLA2, TAF4, TBCK, TCL1A, TDRD7, THEMIS, TICAM2, TIMMDC1, TIPE2, TLR5, TLR7, TLR8, TMEM35B, TMEM69, TMT1A, TNFRSF17, TNFSF10, TP53, TRAPPC12, TRIM22, TRIM34, TRIM5, TRIM6-TRIM34, TXNDC9, UGDH, UMAD1, VPS35, XAF1, ZDHHC16, ZNF146, ZNF260, ZNF559

Column: peerj-08-8357-s005.xlsx-Sheet5-Unnamed_2
Caption: the upregulation and downregulation of these DEGs can be found in Additional file 1: **Table S1**  Results of differential expression analysis  Click here for additional data file
Genes (300): ACADM, ACTL6A, AGL, AHSA1, AMMECR1, ANKRD17, ARFIP1, ARHGEF3, ARL15, ASF1A, ASXL2, ATF1, ATG4C, ATP10D, ATP11C, ATP2B4, ATP6V1C1, BANF1, BKGD, BLNK, BRI3BP, BTN3A2, BTN3A3, C14orf119, CALHM2, CARD6, CARD8, CARNMT1, CASP8AP2, CBR4, CBX1, CCR2, CCR5, CD180, CD1D, CDK2AP2, CETN3, CHST15, CLEC12A, CLOCK, CMTR2, CNOT6, COA3, COA4, COG6, COMMD8, COPB2, COQ5, CPOX, CREB1, CRIM1, CRYBG3, CRYZ, CSF1R, CTBP2, CTR9, CWC27, CX3CR1, CYBC1, CYP1B1, CYSLTR1, DCK, DCP1B, DCPH1, DDX60, DDX60L, DEMA1, DENND2D, DMXL1, DNAJC13, DNAJC24, DPYD, DTX3L, DUSP6, DUSP7, DYNC1I2, DYNLL1, ECHDC1, EDEM3, EEA1, EMG1, ESYT1, ETNK1, FAM114A2, FASTKD1, FCRL3, FGD4, FGL2, FPGT, FUNDC1, GALK2, GALNT7, GAPT, GASK1B, GBP1, GBP3, GCA, GIMAP1, GIMAP1-GIMAP5, GIMAP4, GIMAP5, GIMAP6, GIMAP7, GIMAP8, GIN1, GOLGA5, GOLPH3L, GPR171, GTF2E1, GTF2H1, HCK, HDHD2, HERC4, HIBCH, HIKESHI, HLTF, HMG20A, HSD17B4, HSPA1A, HSPA1B, ICAM2, IDH1, IFI16, IGSF6, IPCEF1, IPO8, IRF2, KCTD12, KLHL8, KMT5B, KRCC1, LACTB2, LBH, LCLAT1, LCORL, LMBRD2, LRIF1, LRRK2, LRRN3, LYRM7, LYSET, MAD1L1, MARCHF1, MAT2B, MCM3, MED11, MEF2C, MEGF9, METTL18, MGME1, MIB1, MINPP1, MITD1, MKKS, MNDA, MOSMO, MOSPD2, MPLKIP, MRPL51, MRPS28, MRPS31, MSANTD2, MSH2, MSRB1, MTIF3, MYOF, NAGK, NDUFA8, NDUFAF1, NEK7, NEXN, NFE2, NIF3L1, NLRC4, NOC3L, NUDCD1, NUP43, OAS1, OAS2, OMA1, OSBPL11, OXR1, P2RY13, P2RY14, PARP1, PBRM1, PCMT1, PCNA, PDHB, PEX11B, PHF14, PHF6, PHKB, PIGF, PPIL1, PRAG1, PREPL, PRF1, PRKACB, PRKAR1A, PTER, PTGER2, PTPN6, PUDP, PVRIG, PYHIN1, RAB10, RAB27B, RAB28, RACGAP1, RB1, RECQL, RIGI, RIN2, RIOX2, RIPOR2, RNASEL, RNF111, RNF20, RPA2, RSBN1L, SACS, SAMD3, SAMD9, SAMD9L, SAMHD1, SAXO6, SDHAF3, SHPRH, SIRPB2, SKA2, SLC16A7, SLC35A1, SLC35A5, SLC35B3, SLC38A9, SLC40A1, SLC46A2, SLC46A3, SLC71A2, SMARCAL1, SMCO4, SMIM14, SMIM30, SOS1, SP4, SPOP, ST6GAL1, ST8SIA4, STEAP4, STK39, STX7, SUCLA2, SYNRG, TAF4, TBCK, TCL1A, TDRD7, TEP1, THEMIS, TICAM2, TIMMDC1, TIPE2, TLR5, TLR7, TLR8, TMEM106B, TMEM260, TMEM35B, TMEM69, TMEM87B, TMX3, TNFRSF17, TNFSF10, TP53, TRANK1, TRAPPC12, TRAPPC6B, TRAT1, TRIM34, TRIM5, TRIM6-TRIM34, TRMT13, TRPS1, TSLIG3B, TSNAX, TXNDC9, UBASH3A, UGDH, UMAD1, USO1, VPS35, VPS36, WDR7, XAF1, XPO1, ZC3H13, ZNF146, ZNF260, ZNF559

Column: peerj-08-8357-s005.xlsx-Sheet5-Unique_up-regulated_DEGs_of_different_MS_stage
Caption: the upregulation and downregulation of these DEGs can be found in Additional file 1: **Table S1**  Results of differential expression analysis  Click here for additional data file
Genes (105): ABRACL, ADA2, AIM2, ALDH1A1, ANXA4, ARMC10, ARPC5, ATP6V1A, ATP6V1B2, C1orf162, C2orf76, CARD16, CASP1, CCT5, CD14, CEBPA, CFAP298, CMPK2, COMMD10, COPS5, CORO1A, CPSF2, CREBL2, CSK, CTSC, CYBRD1, CYFIP1, DPYSL2, EPSTI1, FCRLA, FES, FIG4, FLI1, FUCA1, GNB4, GON7, GRN, HAUS1, HDAC1, HPF1, HPSE, HVCN1, IGK, IL32, IQGAP1, JCHAIN, KCNE3, KIAA0930, LILRA1, LMO2, LPAR6, LRRC25, M6PR, MEFV, METTL2B, MRPL13, MRPL15, MRPS18B, MS4A4A, MS4A6A, MYC, NBR1, NME6, NMI, OPHN1, OPN3, ORAI3, ORMDL2, PCTP, PID1, PLPBP, POP5, POU2AF1, PPID, PPP2CB, PRDX1, PRDX3, PSMA5, PYCARD, RECK, RNASE6, RSAD2, S100A11, SAMTOR, SCD5, SELPLG, SLC25A11, SLC25A40, SNAPIN, TBC1D9, TCEAL8, TCTN2, TFCP2, TLR10, TLR4, TMEM176B, TNFSF13B, TRIM14, TRIM4, TSPAN13, UBE2L6, UCP2, VPREB3, YWHAB, ZNF528

Column: peerj-08-8357-s005.xlsx-Sheet5-Unnamed_9
Caption: the upregulation and downregulation of these DEGs can be found in Additional file 1: **Table S1**  Results of differential expression analysis  Click here for additional data file
Genes (55): AKR1C3, ANKRD27, APAF1, ATG16L2, ATL3, BAZ2B, BET1, BICRAL, CACNA2D3, CD24, CLCN3, CRNKL1, CXCR2, ELOVL7, EOMES, FAM217B, GUCY1B1, IL6R, ISOC1, LCN2, LFNG, MCTP1, MRFAP1L1, MYBL1, NACC2, OLFM4, PAQR8, PREB, PROS1, PTGDR, RIMOC1, RPA4, SEC23IP, SGMS2, SH2D3C, SHQ1, SLAMF6, SLAMF7, SLC25A20, SNX1, TARP, TIGIT, TMEM250, TRIT1, TTI1, UFSP2, UNG, VCL, VNN1, VPS72, ZC3H4, ZNF140, ZNF217, ZNF623, ZNF678

Column: peerj-08-8357-s005.xlsx-Sheet5-Unnamed_10
Caption: the upregulation and downregulation of these DEGs can be found in Additional file 1: **Table S1**  Results of differential expression analysis  Click here for additional data file
Genes (29): AGPAT5, BFAR, EMC2, GTF2H5, HEATR5B, IKZF2, JAK2, KLRC1, KLRC2, LNPEP, LYST, MRPL19, MRPL27, MRPS14, MS4A7, NHLRC3, PDHX, PIN4, PLGLB1, PPP1R21, SLFN5, SMC1A, TCF7L2, TRAPPC8, TRIM56, ZCCHC7, ZNF302, ZNF514, ZSCAN29

Column: peerj-08-8357-s005.xlsx-Sheet6-Shared_down-regulated_DEGs_of_each_two_MS_stages
Caption: the upregulation and downregulation of these DEGs can be found in Additional file 1: **Table S1**  Results of differential expression analysis  Click here for additional data file
Genes (143): ACSL1, ADM, AREG, ATF3, B3GNT5, BCL2A1, BHLHE40, BTG3, CCL20, CCL3, CCL3L1, CCL3L3, CCNL1, CD69, CD83, CDKN1A, CLK1, COXFA4L3, CREM, CSRNP1, CXCL2, CXCL3, CXCL8, DBF4, DDIT3, DDIT4, DOCK4, DUSP10, DUSP2, DUSP4, EAF1, EGR3, ELL2, EREG, ERMN, ETV3, FCAR, FOS, FOSB, FOSL2, G0S2, GABARAPL1, GADD45B, GPR183, GPR84, GZF1, H1-2, H2AC18, H2AC19, HAUS3, HBEGF, HCAR3, HIF1A, IDI1, IER3, IFNG, IFRD1, IL1B, IL1R2, IRS2, JAG1, JMJD6, JOSD1, JUN, KBTBD8, MAFF, MAP3K8, MXD1, NAMPT, NFIL3, NFKB2, NFKBIA, NLRP3, NR4A2, NR4A3, NRIP3, NUP58, NXT1, OLR1, OSM, PDE4B, PELI1, PER1, PFKFB3, PHACTR1, PHLDA1, PIGA, PLAUR, PLK2, PLK3, PMAIP1, PPIF, PPP1R15A, PTGS2, PTS, RANBP2, RASGEF1B, RGCC, RGPD1, RGPD2, RGPD3, RGPD4, RGPD5, RGPD6, RGPD8, RGS1, RIPK2, RIT1, SAMSN1, SBDS, SC5D, SCML1, SERPINB2, SGK1, SIK1, SKIL, SLC19A2, SLC2A14, SLC2A3, SLC7A5, SMAD7, SNX9, STARD4, SYAP1, TAMALIN, TFRC, THBD, THBS1, TIPARP, TNFAIP3, TP53INP2, TRIB1, TUBB2A, VEGFA, WHAMM, YPEL5, ZBTB10, ZBTB21, ZBTB43, ZC3H12A, ZFP36, ZNF331, ZNF791

Column: peerj-08-8357-s005.xlsx-Sheet6-Unnamed_1
Caption: the upregulation and downregulation of these DEGs can be found in Additional file 1: **Table S1**  Results of differential expression analysis  Click here for additional data file
Genes (136): ACSL1, ADM, AREG, ATF3, ATG2A, B3GNT5, BCL2A1, BHLHE40, BTG3, CCL20, CCL3, CCL3L1, CCL3L3, CCNL1, CD83, CDKN1A, CLK1, COXFA4L3, CREM, CSRNP1, CXCL2, CXCL3, CXCL8, DBF4, DDIT3, DDIT4, DOCK4, DUSP10, DUSP2, DUSP4, EAF1, EGR3, ELL2, EREG, ERMN, ETV3, FCAR, FOS, FOSB, FOSL2, G0S2, GABARAPL1, GADD45A, GADD45B, GPR183, GPR84, GZF1, H1-2, HAUS3, HBEGF, HCAR3, HIF1A, IDI1, IER3, IFNG, IFRD1, IL1B, IL1R2, IRS2, JAG1, JMJD6, JOSD1, JUN, KBTBD8, MAFF, MAP3K8, MXD1, NAMPT, NFIL3, NFKBIA, NLRP3, NR4A2, NR4A3, NRIP3, NXT1, OLR1, OSM, PDE4B, PFKFB3, PHACTR1, PHLDA1, PIGA, PLAUR, PLK2, PLK3, PMAIP1, PPIF, PPP1R15A, PTGS2, PTS, RANBP2, RASGEF1B, RGCC, RGPD1, RGPD2, RGPD3, RGPD4, RGPD5, RGPD6, RGPD8, RGS1, RIPK2, RIT1, SAMSN1, SBDS, SC5D, SCML1, SERPINB2, SGK1, SIK1, SKIL, SLC25A37, SLC2A14, SLC2A3, SLC7A5, SMAD7, SNX9, STARD4, SYAP1, TAMALIN, THBD, THBS1, TIPARP, TNFAIP3, TP53INP2, TRIB1, TUBB2A, VEGFA, WHAMM, YPEL5, ZBTB10, ZBTB21, ZBTB43, ZC3H12A, ZFP36, ZNF331

Column: peerj-08-8357-s005.xlsx-Sheet6-Unnamed_2
Caption: the upregulation and downregulation of these DEGs can be found in Additional file 1: **Table S1**  Results of differential expression analysis  Click here for additional data file
Genes (147): ACSL1, ADM, AREG, ARL4A, ATF3, B3GNT5, BCL2A1, BHLHE40, BTG3, CCL20, CCL3, CCL3L1, CCL3L3, CCNH, CCNL1, CD83, CDKN1A, CLK1, COXFA4L3, CREM, CSRNP1, CXCL16, CXCL2, CXCL3, CXCL8, DBF4, DDIT3, DDIT4, DOCK4, DUSP10, DUSP2, DUSP4, EAF1, EGR3, ELL2, EREG, ERMN, ETV3, FCAR, FOS, FOSB, FOSL2, G0S2, GABARAPL1, GADD45B, GPR183, GPR84, GZF1, H1-2, HAUS3, HBEGF, HCAR3, HIF1A, ID1, IDI1, IER3, IER5, IFNG, IFRD1, IL1B, IL1R2, IRS2, JAG1, JMJD6, JOSD1, JUN, JUND, KBTBD8, MAFF, MAP3K8, MN1, MOAP1, MXD1, NAMPT, NFIL3, NFKBIA, NFKBIE, NINJ1, NLRP3, NR4A2, NR4A3, NRIP3, NXT1, OLR1, OSM, OTUD1, PDE4B, PFKFB3, PHACTR1, PHLDA1, PIGA, PLAUR, PLK2, PLK3, PMAIP1, PPIF, PPP1R15A, PTGS2, PTS, RAB33A, RANBP2, RASGEF1B, RGCC, RGPD1, RGPD2, RGPD3, RGPD4, RGPD5, RGPD6, RGPD8, RGS1, RIPK2, RIT1, SAMSN1, SBDS, SC5D, SCML1, SERPINB2, SGK1, SIK1, SKIL, SLC25A33, SLC2A14, SLC2A3, SLC7A5, SMAD7, SNX9, STARD4, SYAP1, TAMALIN, THBD, THBS1, TIPARP, TNFAIP3, TP53INP2, TREM1, TRIB1, TUBB2A, VEGFA, WHAMM, YPEL5, ZBTB10, ZBTB21, ZBTB43, ZC3H12A, ZFP36, ZNF331

Column: peerj-08-8357-s005.xlsx-Sheet6-Unique_down-regulated_DEGs_of_different_MS_stage
Caption: the upregulation and downregulation of these DEGs can be found in Additional file 1: **Table S1**  Results of differential expression analysis  Click here for additional data file
Genes (168): ADNP2, AFF4, ALAS2, ANKRD36B, AP1G1, AP3M2, ARHGEF7, ARID2, ASXL1, ATG16L1, ATP8B1, ATXN7, B4GALT1, BMAL1, BTAF1, C1orf52, CASS4, CCDC152, CCNT1, CDK13, CDK17, CENATAC, CEP95, CHD1, CHD2, CLC, CLK4, CMBL, CPA3, CTNNB1, CXCL1, CXorf65, DBT, DEFA1, DEFA1B, DEFA3, DLGAP4, DNAJB14, EBLN2, EGR1, EIF2AK3, EML4, FAM133B, FAM161B, FAM185A, FBXW12, FHIP2A, FLT1, FNIP1, FUS, FYRD1, GOLGA4, GOLGA6L4, GOLGA6L9, GOLGA8A, GOLGA8B, GPCPD1, GPRASP1, GSPT1, H2BC11, H2BC21, HAUS2, HBA1, HBA2, HBB, HBD, HBG1, HBG2, HBM, HNRNPU, IKZF5, IL1A, ITPKB, JMJD1C, JMY, KLHL24, KRR1, LONRF1, LTF, MAP3K2, MED26, MEIOC, MS4A3, NDEL1, NECAP1, NFKBID, NFKBIZ, NKTR, NLN, NPIPB11, NPIPB3, NPIPB4, NPIPB5, NR1D2, OGA, PDE4C, PDE4D, PGAP1, PGF, PPP1R16B, PRC1, PRPF38B, PRR11, PTBP2, QNG1, RAB12, RBM38, RBM39, REL, REV3L, RHOH, RICTOR, RINT1, RLF, RNF125, RORA, RSRC2, RUFY2, SAMD4B, SCAF4, SERPINB9, SESN2, SFPQ, SLC20A1, SLC22A3, SLC25A36, SLC26A6, SMURF1, SNRPA1, SPAG9, SPATA13, SREK1, SRSF11, SRSF4, SYTL3, TAF15, TAF9B, TASOR2, TENT2, TENT4A, TENT5C, TMEM267, TMEM41B, TNIK, TRA2A, TRAPPC10, TSC22D2, TSPYL2, U2AF1, UACA, UBXN2A, UPP1, USP34, USPL1, WDFY2, YES1, ZBTB11, ZBTB20, ZC3H12D, ZFAND6, ZFYVE16, ZMYM2, ZNF160, ZNF292, ZNF451, ZNF611, ZNF700, ZNF721

Column: peerj-08-8357-s005.xlsx-Sheet6-Unnamed_8
Caption: the upregulation and downregulation of these DEGs can be found in Additional file 1: **Table S1**  Results of differential expression analysis  Click here for additional data file
Genes (17): CCDC59, CXCR4, DNAJB1, DUSP1, ICAM1, JUNB, KLF4, KLHL15, LGALS2, MASTL, PIK3IP1, PLAU, PTX3, RAB20, SELENOK, TNFRSF21, ZNF394

Column: peerj-08-8357-s005.xlsx-Sheet7-PP_VS_RR
Caption: the upregulation and downregulation of these DEGs can be found in Additional file 1: **Table S1**  Results of differential expression analysis  Click here for additional data file
Genes (143): AKAP10, AKAP9, ALAS2, ANKRD36B, ARID2, ATF7IP, ATP8B1, ATXN7, BEND2, CAMP, CBFA2T2, CBLB, CBR4, CCDC152, CDC14A, CDK13, CENATAC, CEPT1, CLC, CMBL, COCH, CPA3, CRIM1, CRIPT, CXCL5, DBT, DEFA1, DEFA1B, DEFA3, DEFA4, DENND1B, DIP2A, DNAJB14, EBLN2, ELOVL7, FAM133B, FAM161B, FAM185A, FBXW12, FYRD1, GDAP2, GOLGA4, GOLGA6L4, GOLGA6L9, GP1BB, HAUS2, HBA1, HBA2, HBB, HBD, HBG1, HBG2, HNRNPU, HSPBAP1, KANSL1L, KDM4C, LCN2, LCOR, LRRC37A2, LTF, LUC7L3, MACF1, MAP3K8, MBNL2, MCTP2, MINDY1, MS4A3, MSANTD2, MYBL1, N4BP2L2, NAA25, NAMPT, NKTR, NLN, NPIPB11, NPIPB3, NPIPB4, NPIPB5, NSUN6, NUP58, OGA, OGT, OLFM4, OTUD6B, PDE4C, PDZK1IP1, PELI1, PF4V1, PGF, PKN2, PROS1, PRPF38B, PRR11, PTBP2, PTGDR, QNG1, RAB11FIP3, RAB12, RAB27B, RALGAPA2, RBM26, REV3L, RICTOR, RNF213, RPA4, RPS6KA5, RSKR, RUFY2, SCAF4, SEPTIN5, SERPINB9, SLC20A1, SLC22A3, SLC26A6, SLC38A9, SLC5A3, SPARC, SRSF11, TAF15, TCN1, TENT2, TMEM181, TMEM267, TNIK, TRA2A, TRMT13, UACA, USP24, USP34, VPS37A, WDFY2, XK, ZBTB20, ZC3H12D, ZCCHC7, ZMYM2, ZNF160, ZNF292, ZNF451, ZNF493, ZNF611, ZNF700, ZNF721

Column: peerj-08-8357-s005.xlsx-Sheet8-SP_VS_RR
Caption: the upregulation and downregulation of these DEGs can be found in Additional file 1: **Table S1**  Results of differential expression analysis  Click here for additional data file
Genes (151): AKAP10, AKAP9, ALMS1, AMY1A, AMY1B, AMY1C, AMY2A, ANKRD36B, AP3M2, ARID2, ATF7IP, ATG16L1, ATP8B1, ATXN7, CBFA2T2, CBLB, CBR4, CCDC152, CCDC91, CDC14A, CDK13, CENATAC, CEPT1, CLC, CMBL, COCH, CPA3, CRIM1, CRIPT, CTNNB1, DBT, DEFA1, DEFA1B, DEFA3, DENND1B, DICER1, DIP2A, DLGAP4, DNAJB14, EBLN2, FAM133B, FAM161B, FAM185A, FBXW12, FYRD1, GDAP2, GOLGA4, GOLGA6L4, GOLGA6L9, GPRASP1, H2BC11, H2BC21, HAUS2, HBA1, HBA2, HBB, HBD, HBG1, HBG2, HNRNPU, HSPBAP1, KANSL1L, KDM4C, KPNA5, LCN2, LPP, LTF, LUC7L3, MACF1, MAP3K8, MBNL2, MCTP2, MED13L, MEIOC, MINDY1, MS4A3, N4BP2L2, NAA25, NAMPT, NKTR, NLN, NPIPB11, NPIPB3, NPIPB4, NPIPB5, NR4A2, NSUN6, NUP58, OGA, OGT, OTUD6B, PCNX1, PDE4C, PDK1, PELI1, PGF, PKN2, PLGLB1, PRPF38B, PRR11, PTBP2, QNG1, RAB11FIP3, RAB12, RALGAPA2, RBM26, REV3L, RICTOR, RNF213, RPS6KA5, RSKR, RUFY2, SCAF4, SLC20A1, SLC22A3, SLC26A6, SLC38A9, SLC5A3, SRGAP2, SRSF11, SRSF4, TAF15, TENT2, TMEM181, TMEM267, TNIK, TRA2A, TRMT13, UACA, UBXN2A, USP24, USP34, VPS13A, VPS37A, WDFY2, ZBTB20, ZC3H12D, ZC3H7B, ZCCHC7, ZFYVE16, ZMYM2, ZNF160, ZNF292, ZNF302, ZNF451, ZNF493, ZNF587B, ZNF611, ZNF700, ZNF721, ZNF83
